Source: Rummagene, which extracts columns of genes from supplementary tables. Genes are given as human symbols even where the study used another organism, and not in the table's order.

Genes (5): CNKSR3, COG5, HTR2A, KCND3, PGAP4
Column: fendo-15-1375459.nxml-Table_2-Associated_gene

Genes (7): ADAMTS6, FLT1, HTR2A, KCND3, KCNS1, PGAP4, TRIM59
Column: Table_1.docx-1-Unnamed_6

Paper: PMC11272593
